Paper: PMC4181674
Gene lists read by software from the paper's tables and supplementary files (Rummagene). Names were converted to human gene symbols, whatever the organism studied; row order is not kept.

Column: nihms560864.nxml--Gene_symbol
Caption: differentiatingproteins in PubTatorhas revealed proteins involved in MAPK, PI3K/Akt/mTOR, wnt, and apoptosis signaling pathways (**Table 2**)  Proteins identified in PI3K/Akt/mTOR, p38 MAPK, Apoptosis, and wnt signaling pathwaysThe protein name, gene symbol, accession number, and PubMed identifier (PMID) for the journal linking the protein to a particular signaling pathway are listed for each proteinFSCN1LGALS7LUMSERPINH1GNB2L1COL1A2UGDHTIMP1CPEHDGFRP3RAB7AATP5ICHGALGALS3BPPRDX6HSPA9ANXA2PRDX1IQGAP1TPP1FLNASSRP1AIFM1COX6CDIABLOEIF3BGLRXGPX3HNRNPUMTCH2PFN1ARHGDIASRIACADVLPABPN1MCM3BCAMDDAH1PCNAAKR1C3ACLYSTMN1APCSKRT8COL6A1COL6A3HNRNPFLDHBPARP1SNRPEDDX3XHMGB2GSTM3MECP2MSNG3BP1ANXA1
Genes (57): RACK1, PRDX1, MECP2, PCNA, ARHGDIA, FSCN1, HSPA9, APCS, PFN1, HDGFL3, GPX3, PABPN1, CPE, SSRP1, UGDH, GLRX, RAB7A, ATP5ME, HNRNPU, SNRPE, FLNA, MSN, IQGAP1, HMGB2, SRI, MTCH2, DDAH1, KRT8, DDX3X, COL6A3, G3BP1, HNRNPF, MCM3, PARP1, COL1A2, SERPINH1, LGALS3BP, PRDX6, LUM, DIABLO, COX6C, AIFM1, ANXA1, ACADVL, LDHB, LGALS7, TIMP1, CHGA, AKR1C3, EIF3B, BCAM, TPP1, ACLY, GSTM3, STMN1, COL6A1, ANXA2
